Source: Rummagene, which extracts columns of genes from supplementary tables. Genes are given as human symbols even where the study used another organism, and not in the table's order.

Genes (6): CXCL12 F13A1 CD3E COMP TBX21 MMP9
Column: fonc-11-636870.nxml--gene
Caption: analysis to choose the prognostic genes in BLCA and 6 genes were selected ( **Table 1**)  Univariate Cox regression to identify prognostic genes of bladder cancer (BLCA)TBX21COMPCXCL12F13A1MMP9CD3E

Paper: PMC7971116
